Gene lists read by software from the paper's tables and supplementary files (Rummagene). Names were converted to human gene symbols, whatever the organism studied; row order is not kept.

Genes (125): SIPA1L1 TEX14 PDK3 RPS4X SNTB1 PUM2 ATP9B ABCB1 VPS13D COP1 RPS18 FNDC3B AFF1 RIGI STT3B IFIT3 HERC5 PELI2 DENND4A IFIT1 SYNE2 CD2 RPL39 SCML4 RAB11A UBE2E3 SAMSN1 SH3KBP1 MAPRE2 RPS24 ZNFX1 RPL36A NEDD9 TUBA4A SSH2 GNG2 TCF12 RPLP1 RPS25 RPL41 PPP3CA CD38 AP3B1 IFI16 MKLN1 CLASP1 TNRC6B RAB10 B2M RPS3A USP47 NAA50 CBLB HELZ NUP98 ITCH LRBA RASA1 STAT4 CRCP RGS3 CNOT6L FNDC3A RPL23A SH3BGRL3 SLA2 CD52 RPL32 JUNB ARHGEF3 CHST11 MCTP2 CAMK1D TENT2 DNAJC15 YES1 RPL11 B4GALT5 ZFP36 CRTC3 PICALM FYN MLLT3 CSTPP1 ARL15 PRKCE CARD11 GNPTAB KANSL1 RIPK1 RAB27B NPC1 CDKAL1 HERC1 TRAF3 RPS10 NF1 IFI44 ANKRD28 ARHGAP15 RPL35 NFAT5 CDK17 PAN3 RPS6KC1 TMSB10 CUL3 RPS26 BTBD9 MAP3K5 KDM6A FOXN3 COG5 DUSP2 MED13L PCCA BACH2 INPP5D RNF149 PI4KA STAG1 RPS23 ZC3HAV1 NCOA3 TPST1
Column: 41467_2025_60276_MOESM23_ESM.xlsx-Sheet1-Unnamed_56

Genes (20): RPS9 RPL8 RPL9 RPS4Y1 IL32 SH3BGRL3 IFITM1 DDX3Y TPT1 GZMB PLCG2 GZMH MT2A TMSB10 ETS1 CCL4 RPL13 CD52 RPS26 CST7
Column: 41467_2025_60276_MOESM23_ESM.xlsx-Sheet1-Unnamed_62

Genes (109): ARB2A S100A6 FAM177A1 CIB1 PMEPA1 CYTH1 TMEM131L SRGN RIPOR2 CCDC91 GNG2 ETS1 TEX14 KMT2C PFN1 PELI1 ARHGAP15 TMSB10 CDC42SE2 KDM6B RGCC VIM BTBD9 ADK ARIH1 DYRK1A DUSP4 CXCR4 HIVEP2 UTY SQSTM1 CRY1 BRAF GNAS GABARAPL1 RORA NFKB1 ZEB1 LRBA RAB11A KLF12 H2AC20 MED13L AGTPBP1 CDKAL1 ELMO1 NFAT5 SLA HERC1 CDC14A CUL3 SELENOK PDCD4 FTH1 DOCK10 ATP9B CREM COG5 CD52 STAG1 KDM6A SKAP1 PRKCB BTG1 TRAF3 PRKCH INPP4B TXNIP LTB DPYD CCL5 AREG S100A11 MAPRE2 FOXN3 RAB8B MARCHF6 TGFB1 TANK MBNL1 S100A4 HMGB1 PLCG2 ESYT2 IER2 RPS4Y1 UBR5 RELB ANK3 SPOCK2 RHOH SMDT1 RABGAP1L TMEM156 YIPF5 SIK3 SMYD3 CAMK1D CD247 FAM222B RPS26 TSC22D3 EXOC4 GADD45A MSI2 KANSL1 H3C4 ATP8A1 DENND4A
Column: 41467_2025_60276_MOESM24_ESM.xlsx-Sheet1-Unnamed_2

Genes (228): VOPP1 KMT2C UBAC2 ATXN1 LDHA HELZ RAB11A MIF CCL5 CYRIB CNOT6L KANSL1 WWP2 WAC SAMSN1 WNK1 HIVEP2 CELF2 FBXW7 NSMCE2 FOXN3 ZMYM2 ANKRD17 B2M JMJD1C STT3B SCAF8 CLASP1 PAN3 ASH1L S100A10 CRIP1 SIK3 SSH2 PIK3CA ITK RUNX1 CUL3 SRSF4 MED13L SMAP2 VIM CBLB BLTP1 PDE3B CAMK4 USP3 SMYD3 GZMM SERINC5 MBNL1 TGFBR2 TBL1XR1 PIAS1 IP6K1 SBDS COG5 CREBBP UBAP1 JUNB FOXO1 H3-3B MT-ND5 FAM222B SH3KBP1 SERF2 MON2 NFAT5 LDLRAD4 APBB1IP XRCC5 FBXL20 GATAD2B PHACTR2 ITPKB HIVEP1 TMSB10 MT2A FAAH2 AKT3 ZFP36 TUBA4A LMBR1 KLF12 MAML2 XRN1 PCNX1 PTPRC DIP2B SNX9 LRBA MAPK8 BACH2 DDIT4 ABLIM1 NCOA3 GADD45A BIRC6 PLCL1 TNRC6A RABGAP1L USP34 TOX TNRC6C SESN3 RAP1A MAP3K1 ARID2 PITPNA PRKCH CAMK1D FOXP1 KDM6A RPS26 DYRK1A NKG7 CHST11 UBR5 ANKRD12 AMBRA1 GNG2 UBR1 ARB2A TRAF3 FYN VPS13D KLHL5 MAPRE2 FAM107B CD52 PFN1 TBL1X S100A4 ATP9B RASA2 TEX14 RICTOR AKAP13 ETV6 BBX CDC42SE2 NIBAN1 IL32 ITFG1 ARHGAP15 ZNF148 TMEM131L SKAP1 PUM2 PBX4 RAPGEF1 ZEB1 TRPS1 SH3BGRL3 HERC1 BICRAL ADK LEF1 PPP6R3 PRRC2B NCOA2 CMTM8 TCF12 GRK5 FBXO11 DENND4A CCDC91 BTG2 COP1 BICDL1 DUSP16 TNRC6B SRPK2 DIPK1A CDC14A PPP1R16B ANKRD28 PPP3CA ZFAND3 MSI2 SIPA1L1 PIM3 PHF21A CDKAL1 OSBPL8 ATP8A1 PTBP2 PMAIP1 TNFAIP8 CMSS1 NR4A2 SH3D19 BRAF HCST TNIK STAG1 ABCC1 TLK1 ANK3 EPB41 CD247 BRWD1 DUSP4 MLLT3 DPYD DUSP2 BTRC CHD2 JUN ATP11B ARFGEF1 ARIH1 SMCHD1 CTSW MPP7 RFTN1 USP47 ERBIN PAFAH1B1 MAP3K2 NDFIP1 RAPGEF6 PITPNC1 COTL1 PRDM2 ZBTB20 BTBD9 MKLN1
Column: 41467_2025_60276_MOESM24_ESM.xlsx-Sheet1-Unnamed_8

Genes (172): NFAT5 NIBAN1 ADK LDHA USP47 DENND4A FYN UBR5 SKAP1 TMEM131L NCOA2 BTG2 SRPK2 GRK5 RIPOR2 DUSP2 EML4 ABLIM1 PRKCH MSI2 TGFBR2 RABGAP1L BRAF CHST11 NDFIP1 KMT2C ARHGAP15 FOXN3 HIVEP3 RAP1A PPP1R16B HSP90AB1 PHACTR2 SMAP2 CYTH1 MKLN1 DUSP16 ITCH BICRAL DOCK10 CD247 TBL1X EPB41 FNDC3A FBXO11 TRAF3 VOPP1 RAPGEF6 EPS15 DPYD MT-ND5 RHOH CDKAL1 STT3B CIB1 TNRC6A PITPNC1 CLASP1 CAMK1D PTPRJ MED13L AMBRA1 ARB2A PRKCA SSH2 BRWD1 RICTOR TCF12 GNB1 XPO4 RAB11A CRIP1 ATP8A1 ITFG1 SIPA1L1 SMCHD1 DYRK1A ESYT2 NRF1 SAMSN1 TLK1 COG5 PUM2 FBXW7 ARID2 ITK BIRC6 CDC14A RPS26 TRPM7 KLF12 LRBA HIVEP2 CUL3 ZEB1 RASA2 ATP9B PAN3 APBB1IP VPS13B NCOA3 NFKBIA SMYD3 KANSL1 MBNL1 ARIH1 FOS PBX4 MAN2A1 PLCL1 PDE3B MAP3K1 CELF2 PELI1 RAPGEF1 COP1 PTBP2 ZFAND3 GNG2 TBL1XR1 ASH1L CDC42SE2 VIM SNX9 CCDC91 HERC1 GPATCH8 STAG1 ATXN1 CAMK4 ELMO1 CREBBP FAF1 CNOT6L FOXP1 GADD45G LMBR1 TOX USP3 ABCC1 CRY1 SESN3 TNRC6B MRTFA MARCHF3 SIK3 DDIT4 BACH2 ANKRD17 GADD45B ITPKB CCL5 ZBTB20 MARCHF6 PCNX1 BICDL1 XRN1 ZFP36 FOXO1 BTBD9 MAPRE2 KDM6A CBLB MAP2K4 LEF1 GAB2 TMEM245 ETV6 TNIK PIAS1 ARID1B ANK3
Column: 41467_2025_60276_MOESM24_ESM.xlsx-Sheet1-Unnamed_14

Genes (621): VWA8 ITPKB OSBPL8 RPTOR CBLB RANBP9 KANSL1 GABARAPL1 PTPN4 RPRD2 SIAH1 PEX14 ANKRD28 CDR2 PDS5A EXOC4 PPP6R3 C2CD5 SCAF8 AGTPBP1 SEC22A SMAD7 ZNF14 PDS5B ZFAND3 RAB1A CRY1 TSC22D3 FAM177A1 FOXO3 SECISBP2 SUMF1 ASXL1 PDE7A UBR4 PIK3R5 DENND1A CD2AP KLF2 SLC38A1 ATF6 GPCPD1 CREB1 GNG2 MBNL1 HMGB1 PPP6R2 RLF CAMK2D IQCB1 INPP4A HIVEP2 ABI1 MRPS28 VPS8 MYL12B SPOCK2 HUWE1 VIM RIC1 RAB8B EPB41 UBE2E1 RALGAPA1 SRGN BTBD9 CAMK4 URI1 APBA2 DENND6A WDR48 AOAH SIPA1L1 DOCK2 PLPP1 NMT2 CCDC88C SMAP2 CYTH1 WDPCP PAN3 HELZ RYK PRKCB ATG7 MAN2A1 RFFL SCAI NCOA3 MAP3K1 AFF4 TBC1D15 LMBR1 NIN UTRN ARHGAP26 PRKN SLC9A9 CELF1 GLCCI1 FOXN3 FAAH2 ZNRF2 UBR5 ARID1B ATF7IP DOCK10 INO80D REPS1 CNOT6L FKBP5 CD247 SNX9 CAMK1D CHD6 PIK3CA SELENOK CDKAL1 CAPN7 ANKHD1 ARL15 CTDSPL2 RNF38 NELL2 EPC2 PITPNC1 RPLP1 MYCBP2 BRWD1 DUSP1 SSBP2 ARB2A UTY CYRIB AKT3 AFF3 SIK3 H3-3A LEF1 MAP3K3 CCNY RNF111 METTL16 PUM1 CUL3 ATP11B RABGAP1L RAP1B HLA-C TLK2 ZMYM2 PDE3B PITPNA STIM1 CYFIP2 FBXO34 SCLT1 ZCCHC7 ITPR2 CUL5 GLG1 RAB30 RBM33 TCF12 GNB1 PKN2 WAC ZNF609 SCFD1 EXT1 MAX RBM26 EIF2AK3 VOPP1 TXK PCED1B BACH2 NUP153 TENT2 TCF20 PSPC1 LONP2 STAT5B SKAP1 FNBP1 TMEM131 MAPK8 TNIK UBR1 CENPC FOS CBFA2T2 NT5C2 SMARCC1 ATAD2B GNAQ ESYT2 DTNB GSK3B SCML4 TMSB10 MAPK14 ZHX2 ABCC1 GMDS PLCB1 SP3 ACAP2 CASK ADAM10 CXCR4 TNRC6C LRRC8B SPIDR SCAPER SLC25A26 VPS13B ADD3 SOS1 MED13 HIVEP3 NFKB1 TXNIP FLNB FBXO33 KDM7A UBE2G1 USP3 BICRAL PRKCA HBS1L OGT MAP2K4 PPP1R12A NIPBL RPS6KA3 HLA-A HBP1 MCUB SLMAP EIF1 ITCH RFX7 TRAPPC9 NUP98 R3HDM2 ATL2 KDM6A FRS2 COG5 SSH2 CDK17 AGO3 PIAS1 NCOA1 PACS1 MT-ATP8 RUNX1 DYM TNKS ARFGEF1 PHF21A BABAM2 PATJ PPP2R5A CEP85L ARHGAP15 ADK USP15 MSI2 DHRS3 RAP1A IP6K1 RALGAPA2 AKAP13 MKLN1 PPP2R2A ITFG1 LRRC8C ZBTB20 NDFIP1 SETD2 ANKRD44 FBXO11 SRP14 FNIP1 TMEM41B ANKRD17 TTC17 PPP3CA PUM2 TESPA1 MYH9 DENND1B PELI1 NUBPL OCIAD2 UBE2H SNRK QKI MARK3 FBXL17 CREBBP ANK3 LDLRAD4 STK38 PDCD4 UBAP1 INPP4B JUNB FAM117B GLYR1 TNFAIP8 TGFBR2 NCOA5 EPC1 NAP1L4 DOCK9 ZDHHC20 VEZT ZEB1 STIM2 APBB1IP AMBRA1 CIB1 FBXL20 MTREX CD96 RASSF3 RAPGEF6 SUCO LRPPRC DIPK1A CLASP1 FBXW7 HECA IDS KAT6B PTPRA CRTC3 RERE KLHL5 PBX3 CUX1 DYRK1A SH3KBP1 ZFR PLCL2 CPSF6 ASH1L PTBP2 MCM9 PPP3CC PPP3R1 NSMCE2 USP9X SOX4 VTI1A PTEN ZNF644 NFATC3 KLF6 TBC1D5 VPS13D TMSB4X BTAF1 RNF149 MLLT3 JUN CCDC91 ATP10A JARID2 PRRC2B FAF1 PCMTD1 EXOC6B PPM1B RPS26 TMCC1 CNOT4 TFDP2 LUC7L3 H3C4 STXBP5 PI4KA OSBPL9 TYW1 SUCLG2 ARID4B VIRMA LMBRD1 ERC1 GPATCH8 MRTFA MBNL2 CUL1 MAPK1 TPK1 CALM1 USP24 FNDC3A EPS15 COX4I1 MPP7 MICU2 XPR1 RGS1 MON2 LIMD2 TBL1X SMURF1 SEPTIN6 LRBA SMCHD1 DISC1 SEC23A RBMS1 CDC42SE2 PELI2 LPP MAPRE2 RRAS2 ARL4C RAD51B ASB3 BIRC2 RB1 SFMBT2 DGCR2 SMYD3 GIGYF2 PCNX1 MAP3K2 FLI1 ELMO1 YAF2 FARS2 RHOH TRPM7 HIVEP1 RBL2 PPP1R15A COP1 KMT2C TTC7A HERC1 SEC24B CAMKMT MBD5 RAB2A BTBD10 AHCTF1 WWP2 RAB3GAP1 NBAS CLASP2 RICTOR LCOR TPP2 WDR70 NR3C2 TBC1D22A ATP6V1H TMEM131L BBS9 TBL1XR1 SOS2 ATF2 RIPOR2 CHIC2 CCND3 USP34 RAB7A TNRC6B FXYD5 RELB SCFD2 SH3D19 UBE2E2 TRAF3 ANKRD13C DOCK8 TRIM8 BBX ADNP IL6ST FHIT UBAC2 POU2F1 PICALM ARID2 ERBIN LUC7L2 TRPC4AP CERS6 WDR7 MALT1 FCHSD2 NCOA2 RNF34 SERINC5 CDC14A COA1 RPS6KA5 KAT6A TRPS1 CSGALNACT1 ATP9B PCSK5 AP3B1 ARIH1 ATM EFR3A KDM4C NRF1 KLF12 GOLPH3 ZNF407 UBE2R2 FTH1 SENP6 PTPRC SLC4A7 MAML2 ZFAND6 ASCC3 RBM38 NFKBIZ STT3B MED13L KCNQ5 ACBD6 STAG1 ATP8A1 TNRC6A MTR RC3H1 HERC4 CEP95 XRN1 RAB10 MBTD1 CMTM8 ZNF10 KIF2A BIRC6 RASA2 RABEP1 PHC3 RNGTT FOXO1 DPYD ZNF292 TMOD3 DIP2B ABTB3 SLC12A6 ANKUB1 XPO4 LSM14A ZNF148 MAP4K4 IMMP2L PLCL1 GATAD2B PIK3CD RAB11A IGF1R MEF2A ELF1 SNX29 TAB2 BCL2 SORL1 FOXJ3 THEMIS YES1 PRKACB TMC8 MACF1 RNF216 ZFP36 COMMD10 FYN WWOX SRPK2 CSGALNACT2 BRAF ETS1 THADA RFX3 FAM222B LRRC8D FUT8 TASOR2 CDYL USP25 USP47 BCAS3 PDCD6IP LRCH1 CRLF3 LDHA TOX SLC23A2 NUP88 UBE3A PAG1 EML4 DENND4A ZNF638 SNX1 SPPL3 SENP5 PRKCQ SRSF7 TC2N PABPC1 CELF2 PRKCH FOXP1
Column: 41467_2025_60276_MOESM24_ESM.xlsx-Sheet1-Unnamed_20

Genes (242): RFFL VPS8 TBL1XR1 FUS PDCD4 BBX MT-ND3 GRK5 TLE5 STT3B UBAC2 STAT4 DUSP1 JUNB PBX3 NRF1 ANK3 VOPP1 ARIH1 SNX9 TCF12 TGFBR2 CD247 HERC1 LEF1 MT-ND5 RBMS1 DNM2 ZEB1 PRKCQ LPIN2 PACS1 GNPTAB PITPNC1 S100A4 SERF2 NDFIP1 STAG1 OSBPL8 ZFP36 NUCLEOLIN FCHSD2 COP1 CMTM8 MT-ATP6 AMBRA1 RABGAP1L RPRD2 PPP6R3 KDM6A ATAD2B MAP3K2 FOSB MED13L ERBIN CAMK1D PTMA TNRC6B NR4A2 MT-ND4 BTBD9 KIF2A DDX24 JARID2 MBNL1 CD2AP SFMBT2 FAF1 ADK USP9X TMSB10 YAF2 BICDL1 TAB2 BACH2 CDC42SE2 UBE2E2 HIVEP3 BRAF PDE3B KANSL1 SNX29 TNRC6C FOS FOXP1 FNIP1 MSI2 TTC7A PTBP2 JMJD1C LDLRAD4 SYTL2 COG5 JUN CDC14A MLLT10 ABLIM1 RPS26 RAPGEF6 ITPR2 FYN VIM RNF38 SPPL3 ITK USP47 CD6 ANKRD17 ATP9B NSMCE2 HLA-C MEF2A TSHZ2 RAB11A TBC1D15 CNOT6L MT-CYB RUNX1 DYRK1A NCOA3 MRTFA ZDHHC20 TSC22D3 SSBP2 KMT2C ITFG1 CD52 UBR5 CCDC91 GNAQ FOXN3 GNG2 MT-ND1 PRRC2B SH3BGRL3 LRRC8D PAN3 SSH2 ZFAND3 ZNF148 MON2 FTL PLCL2 NUP98 TRAF3 CREBBP ANKRD28 FAM107B DIPK1A SLC20A2 NDUFV2 STAG2 RFX7 DIP2B TOX SCAF8 ARID2 MAP2K4 APPL2 PAFAH1B1 ACAP2 TMEM131L HIVEP1 MLLT3 FAAH2 HMGB2 MAML2 S100A6 LRRC8B TRPM7 TNIK KLF12 EXOC6B USP34 FBXL20 B2M FAM222B CYRIB ELMO1 RAP1A PRKCH PIM3 SEC24B STIM1 ATP8A1 TNRC6A MACO1 DENND4A RALA COA1 TNFAIP8 USP3 ARID1B CBLB GATAD2B PTK2 AKT3 CAMK4 SKAP1 LRBA CDKAL1 ARL4C ATP11B ATXN1 CLASP1 NCOA2 PLCL1 UBE2D2 MAPK8 PIK3CA PUM2 TBL1X FBXO11 ACTG1 DPYD LMBR1 FOXO1 RBM3 FAM117B CCSER2 ARB2A SERINC5 SIPA1L1 MAP3K1 KLF6 KLF2 ARHGAP15 CNOT4 OCIAD2 CHIC2 MIF PHF21A HIVEP2 PCNX1 RICTOR MPP7 SIK3 MKLN1 ZHX2 CCND3 ARHGEF7 HSP90AB1
Column: 41467_2025_60276_MOESM24_ESM.xlsx-Sheet1-Unnamed_26

Genes (87): ZFAND3 FNIP1 TNIK ANK3 PITPNC1 BACH2 MAPK8 DIPK1A SSBP2 SNX9 NCOA3 TSHZ2 ESYT2 FOS CAMK1D FYN CMTM8 TFDP2 OSBPL8 LEF1 ZBTB20 ARIH1 MED13L USP47 AMBRA1 NDFIP1 COP1 MRTFA PDE3B RIPOR2 CD247 RAB11A HIVEP3 TOX FOXN3 ZEB1 AKT3 TBL1X MAPRE2 SSH2 APBB1IP MT-CYB NCOA2 TNRC6B KDM6A CDC14A YAF2 UBE2E2 TGFBR2 TNFAIP8 CDKAL1 CNOT6L COG5 CAMK4 PRKCH GAB2 KLF6 MEF2A RICTOR SOX4 SIK3 ITK AOAH TRAF3 TCF12 MT-ND5 DPYD RNF38 ABLIM1 PTBP2 MAML2 HSP90AB1 ANKRD17 GNG2 HERC1 RAPGEF6 MAP3K1 RFX7 PLCL1 RAP1A DENND4A DYRK1A RPS26 SKAP1 RUNX1 ARB2A ARHGAP15
Column: 41467_2025_60276_MOESM24_ESM.xlsx-Sheet1-Unnamed_32

Genes (236): STAG1 COP1 UTRN ELMO1 NAP1L4 BRWD1 PRKCH RFX7 CIB1 CRY1 CYTH1 PITPNC1 SERINC5 HERC1 UBR5 SPPL3 KANSL1 RBMS1 TNIK PCNX1 PLCL2 SOS1 CD247 ITFG1 SH3D19 ZFAND6 FXYD5 ARL4C MAML2 ZBTB20 ATM UBAC2 PDCD4 RPS26 BBX TC2N PTPRA STK38 STAT5B PTBP2 OCIAD2 SCAF8 ATP9B PPM1B PUM2 IMMP2L ABTB3 TMEM131L STIM1 ANKRD28 ARIH1 FTH1 PACS1 ATP8A1 SOS2 EXOC6B CCND3 MAP4K4 CAMK4 PIK3CA BTBD9 DOCK10 LRBA NIPBL PPP6R3 FOS JUNB NCOA2 PELI1 PAG1 RAB11A LEF1 CSGALNACT1 ZEB1 SKAP1 IGF1R PLPP1 SMCHD1 GADD45B SLC4A7 DOCK8 CDC42SE2 TGFBR2 MED13L FOXN3 CDK17 ACAP2 DPYD VPS13B XRN1 ARL15 NCOA3 VIM FOXP1 PDE3B SELENOK ARID2 ANKRD44 FBXL17 SEC24B MPP7 TEX14 MAPRE2 EPC1 MKLN1 ZNF644 SH3KBP1 GPATCH8 COG5 BCAS3 NRF1 RIPOR2 SSBP2 CUL3 MTREX KDM4C TBL1X LMBR1 AFF4 FAF1 RASA2 ARID5A CBLB IDS HIVEP2 APBB1IP RAD51B UBE2E2 DIPK1A CD96 PAN3 TTC17 ATRX ERC1 BIRC2 SESN1 TNRC6C ATP11B PLCL1 YES1 CDC14A NIN RHOH KDM6A CAMK1D MCUB DENND4A PICALM MAPK8 FOXO1 SMYD3 CAPN7 ANKRD17 ASXL1 RNF38 TNRC6A CREB1 EXOC4 RICTOR WWOX MLLT3 BRAF SIK3 OSBPL8 TNRC6B SECISBP2 PDE7A RAB8B NFKB1 TXNIP CAMKMT LUC7L3 AGTPBP1 KLF2 MARCHF6 RASSF3 FAM117B PABPC1 ARID1B ZFAND3 TCF12 MARCHF3 RABGAP1L MEF2A MBNL1 MAN2A1 PRKCQ MYCBP2 RAP1A CCDC91 HECA SSH2 ITCH ZCCHC7 FBXO11 ESYT2 FHIT PIAS1 CDKAL1 MAP3K3 PTPRC INPP4B ARB2A PCED1B CELF2 PRKCA SMAD7 SNX9 KLF12 PTEN ZNF148 CD2AP AMBRA1 EPB41 MAP2K4 TRAF3 SRPK2 MON2 ANK3 ARHGAP15 CNOT6L RAPGEF6 DYRK1A LRRC8C AKT3 ADK AKAP13 ZFP36 BACH2 BIRC6 TRPM7 RBL2 SOX4 KMT2C SCML4 SEPTIN6
Column: 41467_2025_60276_MOESM24_ESM.xlsx-Sheet1-Unnamed_38

Genes (48): ZFP36 TRAF3 MAPRE2 TNRC6B VPS13B FTH1 PAN3 TNFAIP8 CDKAL1 CD247 ARHGAP15 MED13L RAB11A KANSL1 PAFAH1B1 KDM6A DPYD ATP11B CSGALNACT1 ATP9B RAPGEF6 TUBB4B RICTOR BTBD9 DYRK1A SMYD3 CAMK4 RPS26 BACH2 STAG1 GADD45B VIM TC2N MLLT3 RASA2 ID2 FOXO1 ARIH1 TNRC6A SH3BGRL3 PDE3B MT-ND5 KLF12 ZEB1 YAF2 MARCHF3 DENND4A CAMK1D
Column: 41467_2025_60276_MOESM24_ESM.xlsx-Sheet1-Unnamed_44

Genes (112): PLCL2 ST6GAL1 MT-ND2 NCOA3 PDE3B MARCHF6 USP3 MEF2A GIT2 NSA2 MT-ND4 PUM2 CIB1 STAG1 SSBP2 NFKBIA SMAP2 TBL1X CYRIB ADK DGCR2 CA5B RAPGEF6 DPYD SRPK2 RFX7 LEF1 PLCL1 SPPL3 HERC1 MT-ND5 PNRC1 PPM1B NCK2 PABPC1 PRKCH ITK NDUFV2 CAMK4 EIF1 IRF1 BTAF1 PLPP1 ZBTB20 FBXW11 FOXO3 RC3H1 HIVEP3 USP47 NRF1 BACH2 RNF38 CD247 PITPNC1 RPS26 FOXO1 OSBPL8 RABGAP1L BTBD9 SUMF1 SIK3 COP1 MAP2K4 KLF6 MT-CO3 CCND3 AAK1 CDKAL1 MT-ATP6 RAB7A MPP7 MAML2 TGFBR2 RAP1A UBR5 PDE7A PRP4K TRAF3 CDC42SE2 SKAP1 TC2N SF1 MT-ND1 KDM6A UBE2E2 AMBRA1 PELI2 ZEB1 CDK17 XRCC5 PSPC1 CMTM7 RAB11A MT-CO2 NT5C2 SCAPER MIF PAN3 PPP3CA HSP90AB1 TCF12 TSHZ1 DIPK1A CUL3 TNRC6C ARHGAP15 MT-CYB MAP3K1 NIN PIAS1 ANK3 DENND4A
Column: 41467_2025_60276_MOESM24_ESM.xlsx-Sheet1-Unnamed_50

Genes (7): HERC1 BACH2 RNF149 ZEB1 RELB RPS26 SCMH1
Column: 41467_2025_60276_MOESM24_ESM.xlsx-Sheet1-Unnamed_62

Genes (12): BTBD9 SNX1 KDM6A RIPOR2 COP1 PLPP1 RAB11A ARHGAP15 PDE3B CD247 ANKRD17 BACH2
Column: 41467_2025_60276_MOESM24_ESM.xlsx-Sheet1-Unnamed_68

Genes (412): SREBF2 MEF2C FILIP1L FNBP1 RFX7 CMSS1 FAF1 SEC24B CELF2 OSBPL8 CHST11 PICALM MAP3K1 ARID2 NUMB SFMBT2 SSH2 MGAT5 CREBBP ATAD2B TRIP12 MAPK1 MCTP2 ASB3 SLC49A4 ARIH1 WAC VIM FCHSD2 LCOR TGFB1 CDKAL1 MAN1A2 IKZF3 TET3 FOSB RAB3GAP1 SWAP70 SH3KBP1 KANSL1 PNRC1 ANKRD28 AKT3 KLHL5 HUWE1 PBX3 ARID1B DENND4A NDUFV2 ZDHHC20 MTMR1 RPS26 SNX9 SLMAP NSMCE2 TRIO KLF12 CNOT6L SENP6 UBE3A CAB39 FYN PHLPP1 LMBRD1 TUT4 ARFGEF2 FAM3C GAB2 BPTF TANK GNG2 PDE4D SLC23A2 UVRAG ROR1 MANBA ITFG1 JUND AQR CCDC91 FBXW11 ABCG1 ETV6 PRRC2B EHMT1 SMYD3 PTK2 IP6K1 ZFAND3 MYO5A CYRIB RNGTT CAMK2D H3-3B SFMBT1 USP3 USP47 ETS1 KDM6A CUL3 BIRC6 AMBRA1 TCF12 RNF111 EIF2AK3 UBE2D2 RCSD1 PDE3B HSP90AB1 TLK1 CARD11 RFTN1 EMP3 FNIP1 NFATC2 TYW1 FBXW7 PPP3R1 USP6NL ZHX2 MAP4K5 LRCH1 TBL1XR1 NFKB1 SPPL3 PLPP1 EIF4G3 ZSWIM6 AP3B1 MAPK8 HIPK2 SKAP1 SCMH1 RAB10 EVI5 PHF21A ATP11B TMEM131 MBP CLIC4 KMT2C CD37 SERF2 FOXJ3 SH3D19 RABGAP1L CD74 SOS1 GNPTAB CYTH1 STRN3 EPB41 RUNX1 LMBR1 ZEB2 HLA-DRA TRPS1 COG5 FOXK2 MEF2A SNX8 PRKD3 NEK1 DYM RAB11A XRN1 E2F5 MAP2K4 HERC1 UBE2E1 MT-ND5 HLA-DRB5 EIF1 TRPM7 GATAD2B PCNX1 PRKCE CYFIP2 YAF2 PLCG2 PPP3CA USP34 TMSB10 MRTFA PDS5A ARSB COP1 ADK ELF2 ABCB1 RAP1B RABGAP1 ANKRD17 PPP6R3 MKLN1 ZFAND6 SIPA1L1 ITSN2 ZNF148 PIM3 MNAT1 SMURF1 RUBCNL RAPGEF6 PPP3CC ABCC1 CD79B ARFGEF1 ST6GAL1 STAG1 CCNY SHOC2 RIC1 DIP2B JAZF1 CUL1 RAB7A SPIDR PARP8 FBXO11 COL19A1 TNRC6B AGO2 LUC7L2 AUTS2 TNRC6C ARSI XPO4 RAP1A USP24 BACH2 TNKS RABEP1 KPNA1 MICU2 TNRC6A SMCHD1 NR3C1 MSI2 RBM6 TCF4 CBLB ATP9B SESN3 FOXO1 ZCCHC7 CAMK1D SNED1 PUM2 BRD4 CDC42SE2 NFAT5 ATOSA PPP1R12A TSC22D3 INPP5D TEX14 ITPR2 TRAK1 ZNRF2 NAA50 TBL1X DENND5B NCK2 KCMF1 HELZ VPS13B UBR1 DLG1 VPS13D RRAS2 SIK3 NFATC3 WWP2 ARHGAP24 JUNB MED13L CLASP1 UBE2R2 UBR5 MBNL1 SELENOF SOS2 GLG1 BLK CDK14 INPP5A PLCL2 HLA-DQB1 GNB1 MARCHF6 ZBTB20 AKAP13 ARB2A BRAF HSPA4 NCOA2 PTBP2 ZEB1 MICAL3 UBE2E2 NUP98 RNF38 DYRK1A PIAS1 MAP3K2 GALNT1 HERPUD1 THRAP3 FNDC3B PACS1 PAN3 NT5C2 CRIP1 TASOR2 TGFBR2 PLEKHG1 ADAM28 SMURF2 TCOF1 RPS6KA3 BRWD1 SMARCC1 ST6GALNAC3 PPP1R16B SIMC1 MTHFD1L ITCH HIVEP1 ACSM3 USP25 SRPK2 FOXN3 ATP8A1 TENT2 LRBA FER SCAF8 DTNBP1 SLC38A1 GABPB1 ARHGAP15 UBAC2 MAP4K4 FAM107B SNX25 LARGE1 SEL1L3 CDYL BBX VAV3 GALNT2 NCOA1 ANKHD1 COA1 XRCC5 RFFL PKP4 ERBIN RAP1GDS1 STIM1 CEP350 AFF3 NRF1 ACAP2 LYN KDM4C TAMALIN ASH1L STRBP MON2 KAT6A ARHGAP25 NCOR1 MARCHF3 CLEC16A PIP4K2A RASA2 TRAF3 DNM2 HLA-DPA1 RPS24 VMP1 PHF20 SMAD3 SSBP2 KLHL2 BTBD9 EPS15 TMEM131L VOPP1 USP9X PAFAH1B1 HIVEP2 EBF1 CNOT4 POU2F1 ABR TTC7A SETX OSBPL3 RC3H1 TAPT1 RAPGEF1 CYBA GPATCH8 ARID5B GRK5 AGPAT5 NCOA3 CLASP2 OPA1
Column: 41467_2025_60276_MOESM25_ESM.xlsx-Sheet1-Unnamed_2

Genes (357): SSBP2 WWOX EBF1 FNIP1 LRCH1 SESN3 RAPGEF1 RAB3GAP1 MRTFA SLC49A4 PDE7A EMP3 ATP11B USP6NL PPM1B CCDC91 IKZF2 ANKRD17 SRPK2 UBAC2 GAB2 TMEM131L CLIC4 NRF1 WDFY4 AFF1 JMJD1C EPS15 SMAD3 ITCH SETD2 DDIT4 SOX5 CHST11 PRKD3 RAB11A EXOC4 PIM3 ABCC1 FNBP1 AP3B1 UBE2E2 ADK KLF12 WDFY2 ZFAND3 RPS26 ABCA1 SMYD3 AGPAT5 ARID1B RALGPS2 RAB7A ZSWIM6 AUTS2 SEC24B RIC1 CNOT6L CNOT4 SPPL3 ASH1L FOXN3 RELB EML4 MICAL3 CCNY ARFGEF2 RAB30 SH3D19 UBE2E1 ST6GAL1 SLC38A1 PICALM MAP4K4 ATF7IP ANKHD1 NFKB1 ZFP36L2 LMBRD1 FBXW11 SERPINB9 RABEP1 BRAF ARID2 PBX3 JARID2 NFKBIA UBE2R2 PRKCE BACH2 INPP5A MON2 PHLPP1 ERBIN UBE2G1 RAP1B TPD52 MAN2A1 NCOA3 ARHGAP24 SKAP1 TRIO DGKD DYRK1A DTNBP1 QKI GALNT2 CYRIB ITPR2 KMT2C ZFP36 NUP88 JUND PPP3CC ASXL1 AKT3 TBL1X CYTH1 JUNB KAT6A GNG7 ELMO1 PLCL2 P2RY8 PIK3CA MTMR1 FCHSD2 MTSS1 CAMK1D BRWD1 RABGAP1L FER TENT2 MAPK1 RBM6 TRAF3 DYM DUSP1 PPP3CA ATAD2B TGFBR2 NFAT5 TAB2 TCF12 RFTN1 GATAD2B KLHL5 ARSB ZFAND6 LRBA MBNL1 MEF2A CDK14 LARGE1 BANK1 AMBRA1 STIM1 SIPA1L1 ACSM3 PPP6R3 RERE DDX3Y VPS13A TANK GRK5 RRAS2 POU2F1 CDYL KPNA1 SMURF1 MYO5A ANKRD33B CUL3 OSBPL8 TMEM131 CREBBP ACAP2 FOXP1 VIM SH3KBP1 PPP1R16B H3-3B HERC1 ST6GALNAC3 TNRC6A ETV6 NSMCE2 MSI2 SFMBT2 ADAM28 TNKS TBC1D5 RC3H1 LUC7L2 USP3 CAMK2D IKZF3 EVI5 MAPK8 IER2 RICTOR CLASP1 SP140 ITPR1 PDE4D SREBF2 SNX25 SLMAP TNRC6B RGS2 RABGAP1 FAM222B RNF38 VPS37B ZEB2 ATP8A1 RPS4Y1 GNG2 PTPRC TCF4 CBLB ADAM19 BBX MAPRE2 KLHL24 COP1 MKLN1 EIF2AK3 TRPM7 ATP9B RCSD1 UBR5 VAV3 KDM6A SIK3 ZHX2 PLEKHG1 PPP3R1 PRDM2 CELF2 RAP1A INPP5D USP25 PTBP2 OSBPL3 KANSL1 STX7 SOS1 KDM4C CLASP2 BIRC6 GNPTAB SNX29 PAN3 RHOH TRAK1 HLA-DRB1 EHMT1 CDR2 CD2AP GNB1 PDE3B NCOA2 ZDHHC20 USP24 STX5 SNX9 ARHGAP15 ANKRD28 BTBD9 STAG1 KLHL2 COL19A1 FILIP1L CDC42SE2 MICU2 TET3 PRRC2B COMMD1 RAP1GDS1 RAPGEF6 ABR MCTP2 SNX2 ARHGAP25 PELI2 ARSI ZNF148 FBXO11 MAP2K4 XPO4 DENND4A FOSB WAC ITFG1 YAF2 AFF3 ZCCHC7 SMARCC1 ZEB1 VPS13B ROR1 MAP3K1 GABPB1 HDAC9 PUM2 FARP2 PELI1 PIAS1 CDKAL1 ITSN2 ABCG1 TBL1XR1 TCOF1 FOS WDR74 CMSS1 RPS6KA3 TMEM156 UVRAG LYN MGAT5 GPATCH8 FAF1 EFR3A RAB10 SCAF8 NT5C2 DPYD AKAP13 TNRC6C SMURF2 ZBTB20 SWAP70 TTC7A LSM14A VOPP1 TRA2A TAF4B RUBCNL PUM1 USP47 CARD11 MBNL2 IRAG2 SSH2 ARB2A HIVEP1 COG5 MED13L FAM3C PAX5 ARIH1 FOXO1 SNX8 MANBA STRBP
Column: 41467_2025_60276_MOESM25_ESM.xlsx-Sheet1-Unnamed_8

Genes (612): ARHGAP26 FOXN3 SLC16A3 RILPL2 TPM4 ECPAS WWP2 FBXW7 BCL2A1 TIMP1 LMBRD1 NSMCE2 MINK1 CXCL16 SPIDR SH3BGRL3 USP3 SAT1 AHCTF1 BTAF1 DENND4A ADD1 PACS1 SOD2 FBXO34 ADD3 LCORL PHACTR1 RNF138 BRI3 IL1B HPCAL1 DPYD MCEMP1 PDE4D TET2 PHF20 ARSI LARP4B PPIF DYM CUL1 SMAD3 LHFPL2 CTSL ATP11B PARP8 NINJ1 MYO5A SAMHD1 ARMH3 HLA-DRB5 ANKRD17 UIMC1 IPMK CHD6 CELF2 ESYT2 NIN CD84 CDR2 PUM2 CXCL3 MCTP1 SLC71A2 TBL1X RAB11FIP1 PPP1R12A NFKBIA PIK3R5 TMEM176B PSME4 ARID1B RAPGEF1 PPP1R15A PHLPP1 INPP5D ATF6 MAP3K1 MRTFA EVI5 ABR ARID4B ANTXR2 VCAN TBL1XR1 EML4 HERC1 WDFY3 HMGA1 FNBP1 RNF216 KDM3B ARHGAP24 YTHDF3 PITPNA LRMDA AP3B1 UBE2K ARHGAP15 CD300E CAB39 FRY NUMB ZFAND6 GATAD2A NAMPT SEC24B MEF2A GLUL FBXO11 PACSIN2 ZNF644 ANKHD1 PTPRC MACO1 SIPA1L1 IGF2BP2 GRN CTSD CRADD NR3C1 PLCG2 PID1 CXCL8 FAM133B ZFP36 DIAPH1 BZW1 TAF3 HELZ STK17B UBE2G1 GBF1 HIPK3 SYK PI4KA DIAPH2 RRP12 NEK7 CD63 RAB10 CXCL2 HCK DOCK8 SHOC2 UTRN DENND1A PCNX1 NCOA3 CPEB3 UVRAG VIM HSP90AA1 TENT2 CDYL2 MCL1 RGS1 SKI GNG2 RNF38 HMOX1 NT5C2 CNOT4 SETD2 FBXW11 CHMP1B KIF13B KLF4 MAP3K8 CROCC THBD PLK3 TRAF3 TPST1 ZNRF2 BCAR3 GALNT7 MED13L ATP6V1F EGR1 KIF1B SLCO3A1 GSK3B SLMAP LSM14A KIF13A HMGB1 KDM6A PLP2 CDC42SE2 LGALS3 GATAD2B EPB41 UBASH3B IL1RN JMJD1C PPP2R2A SUSD6 YWHAH PTPRJ BTBD9 INSIG1 PRKCH ENSA UBE2R2 JUN CDKAL1 TNKS THBS1 GSG1 TFRC MICU2 SSBP2 TMEM164 USP4 INO80 SLC38A12 STK10 TRERF1 CCL7 RICTOR SNX9 USP47 NEDD9 ARL4A PAFAH1B1 CD14 TBC1D5 MKLN1 HOOK2 SLC25A13 FAM168A MTMR3 FCN1 STIM1 UBAP1 RAB2A VEGFA ZFAND3 LYN MAN1A1 EPB41L3 ACSL1 ARFGEF1 TRAK1 NR4A2 LGALS1 CCDC200 MYO9B MARK3 SDS ADIPOR2 HLA-DQA2 S100A11 LSP1 SMG6 SLC49A4 S100A10 CD9 SH3KBP1 SMAD7 FAR1 TMEM176A RALGDS VPS13D CD68 PPM1B CDC14A PTBP2 ERCC1 SBF2 CERT1 RC3H1 SFMBT2 SPPL3 FTH1 OSBPL9 SIK3 HTT PNP CYTH3 SMARCC1 RASA2 SPTLC2 RAPGEF2 KDM4C FRS2 IRAK3 OSBPL8 CYTIP C9orf72 UTY ATP2B1 BRAF CREB1 ATAD2B IRAK1 MYO1F JARID2 DENND5A SPAG9 SENP5 CCNY RREB1 PTEN ZNF407 CD300LF IFI30 MEF2C NFKB1 SH3RF3 SCFD1 STAG1 SPHK1 ARIH1 ELF2 PPP3R1 EPS15 RALGAPA2 TEX14 RPRD2 SGMS1 MALT1 LCOR INPP5A UBE2E3 POU2F1 EIF4G3 ITCH PRKCE TLE4 PKN2 IFITM10 FOXJ3 EMILIN2 SPRED2 NCOR1 CYRIB SMURF2 UBE2E1 MBNL1 PDS5B HIPK2 VAV1 FOXO1 HECTD4 COXFA4L3 CEP170 BTG1 ABTB3 FABP5 SOS2 XPO4 TLK1 AGTPBP1 B2M ACAP2 RNF24 CUL3 PIAS1 MAN2A1 TAOK3 ERC1 MAPRE2 COG5 KANSL1 PLXNC1 LIMD1 DYRK1A USP32 KIAA0232 XPR1 PTPN12 STK3 TGFBR2 BBX CDYL KLHL2 GOLGA4 ATP9B GAB2 ABHD2 PPP6R3 FOS HCAR3 PTGS2 MGAT1 ATP11A SNX29 UBE2H TSC22D2 SUSD1 NIPBL GABARAPL1 FGD4 APBB2 USP9X C5AR1 MAML3 MAP2K1 PPFIA1 PPM1A RUFY3 RASSF3 KAT6B JAK1 PUM1 CREBBP GRK3 DOCK2 ARB2A SLC39A11 TRAPPC9 FBXL5 PRKCB CYRIA TXNDC11 NSD1 RAP1A NOTCH1 EFR3A IER3 DHRS9 JAZF1 HIVEP1 MARCKSL1 SLC8A1 CLASP2 WAC PITPNC1 MYCBP2 SP3 GNAQ KMT2C S100A6 KDM2A BCAS3 ANKRD11 TMBIM6 SMOX UPP1 CHST11 RFFL CALM1 PCSK5 TMSB4X LUC7L2 ARID2 INPP4A NUP98 ASH1L ABCA1 TOP1 TTC7A CCL2 RABGEF1 SESTD1 DACH1 PTK2B VPS13B CCL3 NOCT PLCL2 FLI1 TCF12 SRPK2 RCOR1 RBM33 ARFGEF2 KLF6 BIRC6 TCF7L2 CELF1 UBR5 RNF111 RBM6 RABGAP1L ZFYVE16 PIK3CD CMIP DNAJC1 PLIN2 SEMA6B UBAC2 PPARD HNRNPA2B1 PICALM FYN RNGTT LAIR1 SMURF1 GNB1 UBE2E2 LMBR1 FNDC3B DNMBP ATG7 RBM47 SAMSN1 NPC2 AOAH ARL15 CYTH1 ELOVL5 COP1 FOSB ITFG1 OSM JUNB GSTO1 GTF2F2 ASPH CRTC1 QKI FAM222B CTBP2 CLIC1 TMCC3 MARCHF6 EMP3 ANKRD12 SGK1 GAS7 PDE8A CEP85L RAB7A TBC1D23 SVIL MAPK1 PSMD1 ZMYM2 MAP3K5 PPP3CA HDAC9 PAN3 TET3 LATS2 CHSY1 RLF H3-3A ETV6 CD93 EXT1 PXK ARRB1 YAF2 PTK2 ACSL3 AMBRA1 PPP2R5E IL1RAP EHMT1 WWOX PELI1 SULF2 PNPLA8 CHKA CYP1B1 PELI2 NFAT5 USP34 AGO3 DDIT3 TNFAIP3 CLASP1 FAF1 ARL4C TAF2 FOXO3 KSR1 RFX3 NCOA1 LPP MAP2K4 CHD1 GADD45B ZBTB20 NCOA2 HLA-DPA1 DUSP1 IL1R1 RAB1A TFDP2 EXOC4 RGCC PHF21A GPATCH8 CFL1 ELMO1 RAP2B KDM7A PLCB1 FOXK2 TNRC6B SCAF8 SLC9A8 VAV2 FBXO42 CXCR4 ZNF292 COMMD1 CAMK1D SOS1 PLXDC2 PHLDA1 FOXP1 CUX1 OPA1 ZSWIM6 ELF1 SMCHD1
Column: 41467_2025_60276_MOESM26_ESM.xlsx-Sheet1-Unnamed_2

Genes (726): PRKCH SMG6 UVRAG TNS3 PIK3R5 CDR2 GPR132 HIVEP3 DOCK2 ARID4B STX18 S100A6 S100A4 RUBCNL SVIL BTBD9 PLAGL1 PDE4A GADD45A SOD2 AHNAK A4GALT HIPK2 CARD19 RPRD2 ARHGAP15 SMURF2 EIF2AK3 ZSWIM6 IGSF6 MT-ATP6 PECAM1 AGTRAP ZNF644 SSH2 ADD3 GIGYF2 FKBP1A IFNGR2 CD300E PELI1 DHRS3 ZFP36 CPD MARCHF3 APBB2 PALLD WDFY3 NFKBIA ABL2 SH3KBP1 CDC14A GRN RCOR1 QKI FAM107B EGR1 MYL6 FUS PPP3CA CALR BRD4 SNX9 SKIL NETO2 HLA-DRA YWHAB GAB2 ASH1L DNM2 FNIP1 HLA-A ARHGDIB INPP4A TBL1X MEF2C SETD2 ADCY3 PBX3 VPS13D CALM1 MINK1 DIP2B KIF13B DHX34 EHMT1 NEDD9 NF1 MYLIP ATG4B P4HA1 BANP MEF2A LDLRAD4 EFR3A DENND1B ARFGEF1 AFF4 MOB3B BRAF TRERF1 MYO9B CHD2 PREX1 BZW1 OSBPL9 SGK3 TRAF3 FCN1 TPM3 ELL2 RABGEF1 FOXO1 C9orf72 CPEB4 HERC1 GLG1 ZEB1 MCL1 ANKRD11 ABCG1 RGS2 PRKCB PIK3CB VAV2 NCOA3 PPIA PSD3 SMCHD1 ACSL4 RARA SH3RF3 CUL3 CSRNP1 HSPA5 PITPNA RAPGEF2 SORL1 DPH7 STAG1 GMFG FAR1 IL1RN USP6NL KMT2C ITPK1 CEP350 NT5C2 TOP1 BBX SAT1 PCNX1 FRS2 WWP2 OSBPL8 COX6C KPNA1 CUX1 CERT1 SELL TSPO PCMTD1 SKI KAT6B NCK2 XPR1 AREG CLASP2 LILRB2 SPRED2 SLC9A7 PLBD1 S100A11 RFFL ATP6V1A EML4 AP3B1 AIF1 PAFAH1B1 PAPSS2 PTEN ARID2 POR CTSZ PSME4 LONRF3 MT-ND5 INO80 MAP4K4 TCF12 DOCK4 SUSD1 NEK7 ANTXR2 ETV6 RAP2B SH3BGRL3 GAPVD1 GRAMD1B STRN3 TGFBR2 SFT2D1 STIM1 S100A8 UTY ZNF638 WAC SIPA1L1 PSEN1 TBC1D22A FBXO34 MAFB MANBA LCOR HSP90B1 RNF111 TUBA1B CRIP1 PEAK1 SLMAP TBC1D7 EIF5A MYO1F CD93 EXTL3 KDM6A FNDC3B UBR5 KYNU GPATCH8 CD68 SLC15A3 KANSL1 PPP6R3 ITGB2 CAPG SELENOO SLC16A10 SQSTM1 SAMSN1 CUBN FLOT1 MYO5A EIF4A1 OAZ1 ZNF292 NRF1 IL1RAP FAM168A DNAH17 GATAD2B LITAF ADD1 RBM47 COP1 IFI6 ARPC1B SLC16A3 B2M FCGRT UBE2H AKAP13 TMCC3 TMCC1 RBMS1 FBXW7 MBNL1 NCOR1 KCMF1 SLC25A13 CELF2 KLHL2 RAF1 TCF7L2 CTSL EIF4G3 NCEH1 MRTFA GSTP1 LCP1 GSK3B PIAS1 TUBA1A XPO4 GBF1 S100A12 HIPK3 NCF1 PLXDC2 FCER1G CD86 JARID2 H3-3A SNTB1 PHF21A IRF2BP2 TANK NR3C1 PHLDA1 MON2 ATP2B1 SLC49A4 STXBP5 ST3GAL1 TAOK3 KLF10 MAP3K8 IGF2BP2 DBI PITPNC1 TXNDC11 FOXN3 RAN THAP4 DSE PRKAG2 PTGES POLE4 PLPP3 USP24 USP32 CLASP1 HSP90AB1 DAPK1 SRGAP1 UBE2K NRIP1 MICU2 ZFPM1 CYBB USP47 LMBRD1 SMURF1 CD14 PLCB1 ELF2 KIFC3 TALDO1 TSC22D2 ATAD2B STRBP SESTD1 RASSF3 IFITM2 LIMS1 CFP KDM2B RAPGEF1 CCR1 SIK2 PPT1 APOBEC3A CD4 ARMH3 RBP7 MIDN PIK3CG ARFGEF2 PUM1 ARF6 CCL7 FBXO42 AMBRA1 KDM2A PRKCE ITGA5 REV3L MTMR3 DNAJC1 DPYD SPAG9 LCP2 CFD TSC22D3 VOPP1 RYBP PPFIBP2 CRY1 GNB1 SPAST GNG2 PUM2 GPCPD1 NIPBL SSBP3 H1-10 RAB7A TMSB10 SERINC5 CHD9 VIM DNAAF9 SPPL3 CREBBP TYROBP SRSF10 FCHSD2 ITGA9 FBXO11 CMIP HNRNPU TBC1D2 ZMYM2 PICALM CARD16 RNF38 FYN G0S2 PAN3 ELF1 WNK1 TYMP DYRK1A PTPRJ USP3 ICAM3 RABGAP1 EVI5 CD36 DDX60L TBC1D8 HS3ST3B1 MAP2K4 ZNF148 SERPINA1 EPB41L3 RIN3 ATP10A ZNF331 HMOX1 ADAM28 ERCC1 ENG CTNNB1 MAPKAP1 PPARD MT-ND4 CTBP2 TRPS1 TBC1D23 CDKAL1 BIRC6 SERPINB2 CAMK1D STX5 DENND5A SCAF8 GRK3 CFL1 TAGLN2 MAP3K2 PPFIA1 STK24 RBM33 TMEM176B MARCKS GALNT7 DDX21 TRIP12 NFAT5 NFKB1 CXCL2 CEP170 IFI30 RNASET2 NCOR2 FOXO3 HLA-DRB5 ABHD2 ARSI TPI1 IRAK2 FGD6 ATG7 ATP11B ASPH PHLPP1 TEX14 GABARAP NCOA2 ATP9B SGK1 VAV1 OPA1 CROCC HCST CD52 GK MT-ND1 ELF4 SOAT1 RAB11FIP1 SLC38A9 HCK JMJD1C ERC1 RUNX1 SRPK2 ACSL1 GNAI2 UBAC2 RAB20 RALA IPMK CCL2 POLR2A ENSA PDCD6IP CYRIA FLNA STK10 CRK UBAP1 SLC22A15 GLIPR1 LGMN KLHL5 PNP CST3 APBB1IP C5AR1 CDYL2 UIMC1 ACSL3 MAML2 ID2 MPEG1 PSME2 TNRC6A HIVEP2 RHBDL3 ZFAND6 ALDH2 SOS2 CBLB EEPD1 APRT UBE2E1 HECTD4 CYBA CTNND1 PID1 NUMB PRELID1 DENND4A SNAPC1 PLCL2 UBC ABCA1 TRIO SEC24B CYTH1 RAP1A PCSK5 OLR1 NOCT TUT4 INPP5D PKN2 CHST15 CD74 TRAK1 PSME1 ARHGEF2 AVL9 GLUL SLC9A8 MAP2K1 RC3H1 TLK1 THRAP3 GADD45B PRLR DUSP6 STK38L ADIPOR2 ACTB RICTOR TLR2 SMIM35 CRADD MKLN1 TGIF2 MAPRE2 RGS10 PTBP2 FLNB RBM3 CHST11 CDK14 MAN1A1 ARPC2 FAM20C FBXL20 CYRIB CPVL ALOX5AP ANKRD17 LPIN2 MECP2 DENND4C TBC1D15 DOCK8 UBE2E2 SEC24A VPS37B PACSIN2 SIK3 SDC2 ABR NUP98 SHOC2 FAM20A CDC42SE2 FOXK2 TENT2 ARL15 ARIH1 RASA1 CALHM6 LIMD1 LYZ PPCDC FGD4 BTAF1 PTK2B DNTTIP2 TAF2 STXBP2 MT-CYB TBL1XR1 UBE2W EMILIN2 SYTL3 ACAP2 SLC4A7 ITGB8 ITGA4 SMAD3 ABCC1 MAML3 SNX29 S100A10 CREB1 S100A9 YBX3 SYNJ2 USP34 CCDC200 TAPBP P2RX1 ARHGAP21 ASAP1 SERF2 RAB8B ZFAND3 NSMCE2 ATP2A3 ARIH2 LPXN LYN UBP1 NDUFA1 GOLGA4 TRPC4AP HLA-DPA1 FAM222B AKT3 RASGRP3 JUNB ECE1 SPIDR IP6K1 MTSS1 FAM193A ITCH DNAJC5 PTPN12 SBF2 ZEB2 DOCK5 CTSS MED13L SERPINE1 ITFG1 RRAD ZHX2 BCAR3 HELZ CD58 COG5 CHD6 TLK2 RB1CC1 ITGAV PPP1R12A IFNAR2 DST ADNP SH3BGRL TMEM176A LST1 B4GALT5 CNOT4 EPB41 CYP1B1 AGO3 FAM53B DUSP2 POU2F1 UQCR11 ITM2B MTHFD1L SFMBT2 TNKS PELI2 CUL1 TNRC6B HSP90AA1 IL6R NOTCH2NLC RAB10 HPCAL1 TANC2 HIP1 UBE2R2
Column: 41467_2025_60276_MOESM26_ESM.xlsx-Sheet1-Unnamed_8

Paper: PMC12125364 (part 3 of 4)
